Paper: PMC3707209
Gene lists read by software from the paper's tables and supplementary files (Rummagene). Names were converted to human gene symbols, whatever the organism studied; row order is not kept.

Column: BCA2013-502713.nxml--Compound_numbering
Genes (11): C12orf57, C2, C3, C4A, C4B, C5, C6, C7, C9, PLAC8, SUPT20H
